Paper: PMC13562710
Gene lists read by software from the paper's tables and supplementary files (Rummagene). Names were converted to human gene symbols, whatever the organism studied; row order is not kept.

Column: 44321_2026_494_MOESM3_ESM.xlsx-Sheet1-Unnamed_1
Genes (249): HELLS CDC6 FOXP3 MDM4 DCLRE1C RAD51D POLK POLD2 HMGB1 FAS STAT3 FANCA FAAP100 PMS1 XPA MYC MCM5 MT-ATP6 POLD1 FEN1 TOPBP1 HRAS MSH2 RPA2 BRIP1 RB1 RTEL1 MSH6 FANCD2 POLE CDK6 APOE RPA4 ERCC1 UNG APTX PALB2 SUCLA2 REV3L TGFB1 PARP1 POLG POLL KNTC1 SOD1 TOP1 APEX1 FANCG CENPE GADD45A GINS1 MLH1 PPARG MGME1 DDB1 APP PRIMPOL XRCC1 IL6 FANCF SUCLG1 ATRIP ERCC4 DNMT3B MPO ATR BUB1 MCM4 RBBP8 ERCC2 ACE PTEN FANCL HUS1 POT1 POLG2 BRCA1 PLK1 MT-CYB TFAM CDKN1A LIG3 GINS2 NTHL1 TYMP DNA2 MT-CO1 DNMT1 SETX MCM10 TOP2A RAD17 MCM2 FANCC FOS PMS2 MSH3 XRCC2 TOP3B BAX TK2 RADX XRCC5 TP73 EP300 TDP1 ERCC3 OGG1 CCL2 RAD51C MGMT POLD4 ZW10 DDIT3 LIG1 EXO1 ABL1 SMARCAL1 MPV17 MUTYH POLD3 RAD50 FANCE SLX4 FANCB XPC DDB2 MRE11 BCL2 RMI1 JUN DDX11 RPA3 POLB WRN PCNA UBC MCM6 MAPT DGUOK VDR IFNG POLA1 PNKP BLM CCND1 RMI2 GINS3 TP63 MORC2 MECP2 KRAS TP53BP1 POLI FANCM TWNK CDK2 POLH CHEK2 ERCC6 BARD1 TREX1 PRKN XRCC6 NEIL1 NABP2 AKT1 STAT1 H2AC18 REV1 ERCC5 BRCA2 POLQ FANCI TLR2 RPS27A MUS81 EGFR ESR1 CDK4 RNF8 CDC7 RNF168 CASP3 RAD18 RECQL4 FBH1 MCM7 CDKN2A IL10 MPG RAD23B GINS4 CHEK1 INS H2AX MDM2 SP1 PAXX RECQL VCP FASLG SIRT1 SCO2 CAT RAD9A CLSPN XRCC4 MCM3 POLM NBN XRCC3 TNF AURKB CDK1 ATRX SLC25A4 RAD52 RAD51 LMNA MTOR TTK DNASE1 CDC45 PRKDC MAD2L2 DNMT3A MDC1 ATM UBE2T E2F1 LIG4 NHEJ1 ERCC8 BAP1 CFTR HLA-DRB1 RAD23A PAXIP1 NF1 RPA1 RRM2B DBF4 GTF2H5 ABRAXAS1 RFWD3 WDHD1 TP53 TOP3A

Column: 44321_2026_494_MOESM3_ESM.xlsx-Sheet1-Unnamed_2
Genes (244): BAX ERCC5 TOP1 FANCL ATR ABL1 MPO MCM3 RNF168 NBN APEX1 CDKN1A UNG HELLS CCND1 FANCA POLB PLK1 MCM4 BARD1 RAD18 STAT3 DGUOK XRCC1 TNF FANCG MTOR EP300 ERCC2 MCM6 GINS1 POLE XPC ERCC4 DDIT3 CLSPN HMGB1 MLH1 XRCC5 MORC2 RECQL4 DCLRE1C DNA2 KNTC1 TOP3B REV1 NEIL1 POLD4 SIRT1 REV3L GINS2 RAD17 CDK6 AKT1 DBF4 MRE11 EXO1 TP53BP1 BRCA1 RMI2 MCM5 ATRIP POLL RADX RAD51C TWNK MPV17 VDR MSH6 FANCM POLK CDK4 ERCC1 SLX4 FASLG MECP2 POT1 BCL2 TOP2A VCP AURKB UBC GTF2H5 TP63 RAD51 MSH2 FBH1 XPA TDP1 FANCC POLD3 INS H2AX RNF8 ACE LMNA FANCI ATM PMS1 MGME1 FOXP3 ERCC8 IFNG RFWD3 MCM7 XRCC3 HRAS RAD23A ERCC6 MCM10 DNMT1 FANCB DDX11 TTK ERCC3 NTHL1 LIG4 BAP1 TYMP DDB2 BUB1 FANCE CHEK2 APP SOD1 SLC25A4 DNASE1 DNMT3B ABRAXAS1 TK2 CDK1 PRKN ESR1 OGG1 PAXIP1 IL10 MDM4 XRCC6 RAD23B JUN MUS81 MAD2L2 MDC1 RPA2 CDK2 BLM STAT1 IL6 RECQL DDB1 MPG TP73 POLG2 POLD1 KRAS XRCC2 FEN1 RAD50 RAD51D SUCLG1 PCNA MCM2 RAD9A SUCLA2 RPA1 MDM2 POLI ZW10 FOS WDHD1 DNMT3A SP1 PPARG RPA3 HUS1 PMS2 GINS4 RBBP8 WRN PALB2 ATRX PARP1 LIG3 FANCD2 MYC CDC7 UBE2T E2F1 POLM RTEL1 RPA4 CENPE NF1 PRIMPOL MAPT XRCC4 RAD52 CDKN2A POLG BRCA2 FANCF PRKDC NABP2 MGMT CHEK1 BRIP1 CCL2 CDC45 APTX CDC6 TREX1 EGFR RRM2B CFTR HLA-DRB1 TOPBP1 RMI1 PTEN POLA1 TFAM TGFB1 GINS3 APOE FAS MSH3 FAAP100 TLR2 SMARCAL1 MUTYH TOP3A GADD45A RB1 NHEJ1 CASP3 SCO2 CAT LIG1 POLH POLQ RPS27A POLD2 PNKP TP53 SETX
